Paper: PMC13654511
Gene lists read by software from the paper's tables and supplementary files (Rummagene). Names were converted to human gene symbols, whatever the organism studied; row order is not kept.

Column: BLOODA_ADV-2026-019848-mmc2.xlsx-BID0021-SYMBOL
Genes (5): ASXL1, EZH2, RUNX1, SETBP1, SF3B1

Column: BLOODA_ADV-2026-019848-mmc2.xlsx-MGH0002-SYMBOL
Genes (8): BCOR, BCORL1, DNMT3A, MRPS15, NF1, RUNX1, STAG2, U2AF1

Column: BLOODA_ADV-2026-019848-mmc2.xlsx-MGH0003-SYMBOL
Genes (7): CBL, CUX1, IDH2, KRAS, PTPN11, SRSF2, TET2

Column: BLOODA_ADV-2026-019848-mmc2.xlsx-MGH0011-SYMBOL
Genes (6): ASXL1, CBL, FLT3, NF1, SETBP1, SRSF2

Column: BLOODA_ADV-2026-019848-mmc2.xlsx-MGH0012-SYMBOL
Genes (6): ASXL1, CREBBP, DNMT3A, SF3B1, SMC3, SRSF2

Column: BLOODA_ADV-2026-019848-mmc2.xlsx-MGH0025-SYMBOL
Genes (5): ASXL1, BCORL1, KIT, PTPN11, RUNX1

Column: BLOODA_ADV-2026-019848-mmc2.xlsx-WU0005-SYMBOL
Genes (5): ASXL1, CUX1, DDX41, EZH2, SMC1A

Column: BLOODA_ADV-2026-019848-mmc2.xlsx-WU0009-SYMBOL
Genes (6): ASXL1, DNMT3A, NF1, NRAS, RUNX1, U2AF1

Column: BLOODA_ADV-2026-019848-mmc2.xlsx-WU0010-SYMBOL
Genes (5): ASXL1, RUNX1, SRSF2, STAG2, TET2

Column: BLOODA_ADV-2026-019848-mmc2.xlsx-WU0013-SYMBOL
Genes (5): ASXL1, CBL, TET2, ZBTB33, ZRSR2

Column: BLOODA_ADV-2026-019848-mmc2.xlsx-WU0015-SYMBOL
Genes (7): ASXL1, DNMT3A, EZH2, NRAS, RUNX1, STAG2, TET2

Column: BLOODA_ADV-2026-019848-mmc2.xlsx-WU0024-SYMBOL
Genes (6): ASXL1, DNMT3A, IDH1, NRAS, RUNX1, SRSF2

Column: BLOODA_ADV-2026-019848-mmc3.xlsx-WES-SYMBOL
Genes (1266): A2ML1, AADACL3, AAK1, AAR2, AASS, AATF, ABCA2, ABCA9, ABCB9, ABCC4, ABCC8, ACACA, ACACB, ACER2, ACP3, ACR, ACSM3, ACTR1A, ADAM20, ADAM33, ADAMTS10, ADAMTS13, ADAMTS20, ADAMTS3, ADAMTS4, ADAMTSL2, ADAP1, ADAT1, ADAT3, ADCY8, ADD1, ADGRF1, ADGRL1, ADIPOQ, ADM5, ADPRHL1, AFAP1, AFG3L2, AGAP5, AGBL3, AGBL4, AGPAT2, AIG1, AIPL1, AJAP1, AKAP12, AKAP13, AKAP6, ALDH16A1, ALPK3, AMER3, AMOTL2, AMPD3, AMZ2, ANGPTL5, ANKFY1, ANKRD18B, ANKRD30A, ANKRD35, ANKRD42, ANKRD44, ANKS1A, ANKS3, ANKUB1, ANO4, ANO6, ANXA11, AOPEP, AQR, ARFGEF3, ARHGAP20, ARHGAP22, ARHGAP31, ARHGAP33, ARHGEF10L, ARHGEF2, ARHGEF25, ARHGEF26, ARHGEF7, ARID1A, ARID3A, ARIH2, ARL14EP, ARL6IP6, ARNT2, ARPIN, AS3MT, ASB2, ASCL5, ASIC2, ASMTL, ASPG, ASTN2, ASXL1, ATAD3B, ATAT1, ATM, ATOH8, ATP10B, ATP13A2, ATP2B2, ATP6V1B1, ATR, ATXN7L3, AVPR1B, AWAT2, AXIN1, AZIN2, B3GALNT2, BAIAP2, BAP1, BAZ2A, BCAP31, BCAS1, BCL11A, BCOR, BCORL1, BCR, BDH2, BEGAIN, BEX3, BICD1, BICD2, BICRA, BLMH, BLTP1, BLTP2, BLTP3B, BNIP5, BOLL, BPIFB4, BPNT1, BRD3, BRD4, BRI3, BRINP2, BRSK1, BRWD1, BTBD1, BTBD6, BTG1, C10orf53, C11orf98, C12orf76, C18orf54, C1QB, C1QTNF8, C1RL, C1orf174, C1orf56, C1orf94, C2orf76, C3, CA14, CA5A, CA6, CA9, CACNA1F, CACNA2D1, CACNB2, CADPS, CALN1, CAMK2D, CAMKK1, CAPZA1, CARD14, CARMIL1, CARMIL3, CARS2, CASP10, CASP14, CASS4, CAV1, CBARP, CBFB, CBL, CBLL2, CBS, CCDC175, CCDC180, CCDC32, CCDC38, CCDC50, CCDC88C, CCL22, CCNE2, CCNL1, CCT2, CD300LB, CDC42BPG, CDCA3, CDH11, CDH15, CDH23, CDH4, CDK5RAP2, CDKN1A, CDON, CEACAM20, CEACAM21, CEBPA, CEBPB, CELF4, CELSR1, CELSR2, CENPE, CENPF, CEP170B, CEP19, CEP72, CFAP100, CFAP210, CFTR, CHD3, CHD4, CHDH, CHGA, CHI3L2, CHIA, CHKA, CHLSN, CHN1, CHRFAM7A, CHRM3, CHRNA4, CHST15, CHURC1-FNTB, CIT, CKB, CKM, CKMT1A, CLDN5, CLEC14A, CLEC17A, CLGN, CLTCL1, CMIP, CNBD1, CNIH4, CNTN6, COA8, COL1A1, COL6A2, COMP, COQ6, COQ7, COX7A1, CPED1, CPLX1, CPNE4, CPNE5, CPNE9, CRACR2A, CRIP2, CRLS1, CRMP1, CSMD1, CSMD2, CSRNP2, CSRP1, CTBP1, CTBP2, CTSE, CUTC, CUX1, CYB5R2, CYGB, DAGLA, DAP3, DAPK1, DBH, DBP, DBT, DCAF4, DCDC1, DCHS2, DDI2, DDX50, DDX56, DECR2, DELE1, DENND2A, DENND4A, DGAT2, DGKD, DGKG, DGKZ, DHRS12, DHRS9, DHX34, DHX37, DIDO1, DIO3, DIXDC1, DLC1, DLEC1, DLG5, DLL1, DMRTB1, DNAAF1, DNAAF19, DNAH10, DNAH11, DNAH17, DNASE1L3, DNMT3A, DNPH1, DOK7, DPAGT1, DPEP1, DPF3, DPP10, DPY19L4, DRC5, DTX2, DUSP22, DUSP28, DUSP3, DUSP4, DYDC1, DYNC2H1, E2F1, ECH1, EED, EGFL6, EGFR, EHBP1, EHD1, EHD3, EIF2B3, ELAVL3, EMILIN2, ENGASE, ENSA, ENTPD7, ENTREP1, EPHA3, EPHA5, EPHA8, EPHB2, EPHB3, EPHB6, ERAP1, ERBB4, ERI3, ESPL1, ETNK1, ETV1, ETV6, ETV7, EVPL, EXD3, EXOC7, EXT2, EXTL1, EYA2, EYS, EZH2, FAIM2, FAM110C, FAM117A, FAM120A, FAM135A, FAM151A, FAM168B, FAM177A1, FAM220A, FAM227B, FAM47A, FAM9C, FANCA, FANCI, FARP1, FAT1, FAT3, FBN2, FBN3, FBRSL1, FBXL17, FBXL4, FBXO3, FBXO43, FBXW5, FCAR, FCGBP, FCRL3, FDPS, FGD3, FGD4, FGF12, FGGY, FHIP1A, FIGN, FLCN, FLNB, FLT1, FLT3, FMN2, FNBP4, FNDC1, FOXD4L5, FOXJ2, FOXK1, FOXO1, FREM2, FREY1, FRMPD4, FSIP2, FUNDC2, FUZ, FXYD6-FXYD2, FYCO1, G6PD, GABRA2, GABRB3, GABRG3, GADL1, GAGE13, GAK, GALNS, GALNT6, GARIN3, GATA1, GATA2, GATA3, GATA4, GATAD1, GCFC2, GCSAML, GDAP1L1, GFAP, GFER, GHR, GLB1, GLI1, GLI4, GNAO1, GNRH1, GOLGA6L2, GPATCH2, GPM6B, GPR88, GPRC5B, GPS2, GPT, GRAMD4, GREB1, GRIK4, GRIN2B, GRIN2C, GRIN3A, GRM3, GRM7, GRM8, GRXCR1, GSAP, GSTM4, GTF2B, GUCY1A2, H2AX, H2BC11, H2BW1, H3C1, HAGH, HAPLN4, HAUS3, HCFC1, HCN1, HCRT, HDAC4, HDHD2, HECW2, HEMK1, HEYL, HHIPL1, HIF3A, HINT2, HIRIP3, HMCN1, HMCN2, HMGCS2, HNRNPU, HNRNPUL1, HOXA1, HOXB2, HOXD9, HP, HRC, HRNR, HS3ST4, HSF1, HSPG2, HTATIP2, HTR4, HUNK, HUWE1, ICA1, IDH1, IDH2, IFNA7, IFNGR1, IFNK, IFT140, IFT43, IFT81, IGSF10, IL16, IL17RA, IL1RAP, IL27RA, IL31RA, IL36R, IL5RA, ILF3, ING5, INPP5K, INSR, INTS6, IP6K2, IRAG2, IRF2BP2, IRS1, IRX6, ITGAD, ITGB3BP, ITGB5, ITIH1, ITPRIP, JAG2, JAK1, JDP2, JRK, JUND, KANSL1, KATNIP, KBTBD11, KCNA6, KCNAB1, KCNC4, KCNG1, KCNH2, KCNJ6, KCNK10, KCNK13, KCNMA1, KCNT1, KCTD10, KCTD21, KDM2A, KDM4B, KHSRP, KIAA0825, KIAA1549, KIAA1549L, KIAA1671, KIF1A, KIF1C, KIF20A, KIF5B, KIR2DL1, KIR2DL3, KLHL17, KLHL21, KLHL30, KLK12, KLK14, KLK3, KLK4, KMT2D, KRTAP4-5, KY, L1CAM, LAMC3, LAMP2, LCE4A, LCMT2, LCN12, LCN15, LCT, LENG1, LENG8, LEPR, LGALS8, LGMN, LHFPL6, LILRB3, LIN28A, LMO1, LMO2, LNPEP, LNX1, LOXHD1, LPCAT1, LPCAT2, LRFN2, LRP1, LRP2, LRP5, LRRC14, LRRC66, LUZP4, LYPD6, LYSMD4, MACF1, MACROH2A2, MADD, MAEA, MAGI1, MAMLD1, MAN2B2, MAP1A, MAP2, MAP2K2, MAP3K10, MAP7, MAPK8IP2, MAPKAPK3, MAPT, MARCHF10, MAX, MBOAT7, MCRIP1, MEAK7, MED12, MED16, MED31, MEGF8, MELTF, METRN, METTL18, METTL2B, MGAT4B, MGAT4C, MICA, MICAL1, MICAL3, MICALL1, MICALL2, MICOS10-NBL1, MINAR1, MINDY2, MITF, MKNK2, MLXIPL, MLYCD, MMACHC, MMP11, MMP12, MMRN2, MOB3B, MOG, MORN1, MPP7, MPPED1, MPRIP, MRM1, MROH9, MRRF, MSH3, MSI2, MSL2, MTA2, MTCL1, MTCL2, MTMR10, MUC19, MUC21, MUC4, MXRA7, MXRA8, MYB, MYBPC2, MYCBPAP, MYCL, MYF6, MYH14, MYH2, MYH6, MYO1E, MYORG, NAP1L4, NAPSA, NBPF9, NCALD, NCAM1, NCAM2, NCKAP1L, NCKAP5L, NCOA2, NCOA4, NDNF, NDRG2, NDUFA7, NDUFA8, NDUFAF3, NEDD1, NEK11, NELL2, NET1, NEU4, NF1, NFAT5, NFATC1, NFATC2, NFE2, NFKB1, NKAIN4, NKTR, NKX2-5, NLGN4Y, NLRP4, NME4, NME6, NMRAL1, NOC2L, NOL4L, NOL6, NPBWR1, NPC1L1, NPR3, NPSR1, NPTN, NR2F2, NR3C2, NRAS, NRF1, NRG1, NRP1, NRXN1, NSD2, NUDT21, NUP210, NUP88, NXPE1, NYX, OBSCN, OGFRL1, OGT, OPCML, OR4A15, OR5B3, OR6N2, OR8H1, OSBPL10, OTOG, OVCA2, OVOL1, OXSR1, PABPC1, PABPN1, PAEP, PAFAH1B2, PALM, PAPSS2, PAX2, PBRM1, PCBD1, PCBP2, PCDH1, PCDH15, PCDHA7, PCDHA8, PCDHB1, PCDHB11, PCDHB16, PCDHGA2, PCNX2, PCNX3, PCSK1N, PCSK2, PCSK4, PDE1B, PDE4A, PDE4B, PDE4D, PDE6B, PDHB, PDK1, PDLIM4, PDZRN3, PEAK1, PELP1, PEMT, PERM1, PES1, PEX5L, PFKM, PGM1, PGP, PHF14, PHF20, PHF24, PHIP, PHLPP1, PHYH, PIK3AP1, PIK3IP1, PITX3, PIWIL3, PKD2, PKP2, PKP3, PKP4, PLAUR, PLBD2, PLCH1, PLEKHA6, PLEKHA8, PLET1, PLG, PLK3, PLK4, PLXNA4, PMPCA, PNKD, PNKP, POLE, POLI, POLRMT, POM121, POTEH, POU2AF1, PPDPF, PPFIA2, PPFIBP2, PPP1R12B, PPP1R15B, PPP1R3F, PPP1R7, PPP4R2, PPWD1, PQBP1, PRAMEF12, PRAMEF15, PREX2, PRICKLE2, PRKAG2, PRKCQ, PRMT2, PRPS1, PRRC1, PRRG4, PRSS12, PRSS53, PRSS57, PSG5, PSME4, PSMG1, PTBP3, PTGER3, PTGIR, PTGS1, PTHLH, PTPN11, PTPN3, PTPRJ, PTPRT, PTTG1IP, PWWP2A, PWWP2B, PXK, PXN, PYGB, PYGL, QSER1, R3HCC1L, R3HDM1, RAB14, RAB44, RAD51B, RADIL, RANBP17, RAPGEF3, RARA, RARRES1, RASA2, RASA3, RASGEF1A, RASGRF1, RASIP1, RASSF8, RB1, RBFOX1, RBM23, RBM48, RBP4, RCN1, RCOR1, RECQL5, RELN, RET, RFPL1, RFPL2, RFXAP, RGL3, RGMA, RGS12, RGS6, RGS9, RHBDF1, RILP, RIMOC1, RIMS1, RNF144A, RNF144B, RNF157, RNF166, RNF187, RNF212, RNF220, RNF222, RNF41, RNF5, RNGTT, RNLS, RNPEP, ROBO1, ROBO2, RP1L1, RPGRIP1, RPS24, RPS5, RPS6KA3, RPS9, RPUSD1, RREB1, RUFY2, RUNX1, RUNX1T1, RXRB, RXRG, RYR1, RYR2, SALL2, SALL3, SASS6, SBF1, SBSN, SCN10A, SCN3A, SCNN1G, SCP2, SCRN1, SCRN2, SCRT2, SCUBE3, SDHAF1, SEMA4C, SEMA4D, SENP3, SEPTIN11, SEPTIN6, SEPTIN8, SERINC2, SERPINA12, SESN1, SETBP1, SETD4, SETD7, SF3B1, SFMBT1, SFMBT2, SH2B3, SH2D3A, SH3RF3, SH3TC2, SHANK3, SHISA9, SHLD3, SHOC1, SHPRH, SHROOM4, SIGLEC1, SIGLEC9, SIPA1L3, SLC10A2, SLC10A6, SLC12A5, SLC13A4, SLC16A5, SLC19A1, SLC1A3, SLC22A1, SLC22A14, SLC22A24, SLC25A18, SLC25A27, SLC26A7, SLC26A8, SLC2A12, SLC2A6, SLC30A10, SLC30A2, SLC32A1, SLC35F2, SLC35F3, SLC35H1, SLC36A4, SLC39A3, SLC41A1, SLC44A2, SLC45A3, SLC45A4, SLC4A11, SLC4A3, SLC5A11, SLC9A4, SLCO4A1, SMAD3, SMARCA2, SMC1B, SMCHD1, SMG6, SMIM10L1, SMPDL3A, SMUG1, SNAP47, SNURF, SORBS2, SORCS1, SORCS3, SOX11, SOX2, SOX4, SOX9, SP4, SP7, SPATA24, SPATS2L, SPEF2, SPHKAP, SPINT2, SPOP, SPSB1, SQSTM1, SRRM2, SRSF2, SSBP4, SSH3, SSTR3, ST3GAL5, ST6GALNAC3, ST8SIA2, STAB2, STAG1, STAG2, STAMBPL1, STK11, SUCLG1, SUCLG2, SUN1, SUSD4, SUZ12, SV2A, SVEP1, SYNJ2, SYNPO2, SYS1, TACC2, TAF12, TAF5L, TAF8, TAFA5, TAMM41, TANK, TAOK2, TAPBPL, TARDBP, TAS2R31, TAS2R60, TBC1D7, TBKBP1, TBX5, TCAF1, TCEA3, TCF20, TCF4, TCF7L1, TDRD7, TEAD2, TEKTIP1, TENT4B, TENT5A, TEP1, TESMIN, TET2, TEX11, TEX19, TFAP2A, TFAP2D, TFB1M, TGFB1I1, TGIF1, THEMIS2, THOC5, TIMM50, TIMM9, TJP1, TK1, TLE6, TLN2, TMEM109, TMEM128, TMEM134, TMEM140, TMEM182, TMEM201, TMEM231, TMEM238, TMEM259, TMEM87A, TMTC4, TNFAIP8, TNFRSF13B, TNFRSF6B, TNRC6B, TNS1, TOGARAM1, TOP3B, TOR1AIP2, TOX3, TP53, TP73, TPD52L3, TPM1, TPM4, TPR, TPSG1, TRA2B, TRABD2B, TRAK1, TRANK1, TRDMT1, TRIM10, TRIM14, TRIM2, TRIM23, TRIM24, TRIM32, TRIM37, TRIM59, TRIM61, TRIM67, TRIP11, TRPC7, TSEN2, TSHZ3, TSNARE1, TSPEAR, TSPOAP1, TTBK1, TTC7B, TTLL9, TTN, TTYH2, TUBAL3, TWF2, TXNIP, U2AF1, UBAC1, UBASH3A, UBE2D4, UBE3B, UBE3D, UBQLN4, UBR4, UGT1A10, UGT1A5, UGT1A7, UGT2B7, UGT8, UIMC1, UNC13A, UNC13B, UNKL, URB1, URB2, USF1, USP48, UXS1, VCP, VILL, VIT, VPS36, VSTM1, VWA1, VWA5B1, WASHC2A, WBP2NL, WDFY4, WDR20, WDR26, WDR33, WDR46, WDR72, WDR75, WDR87, WFIKKN1, WNK2, WNT3A, XKR3, XKR5, XRCC3, XYLT2, YBEY, YWHAH, YWHAZ, ZAN, ZBBX, ZBTB22, ZBTB25, ZBTB33, ZBTB7C, ZC3H11A, ZC3H12B, ZFAND2A, ZFAND3, ZFP2, ZFP28, ZFP57, ZFP90, ZIC2, ZKSCAN2, ZMAT4, ZMIZ1, ZNF134, ZNF155, ZNF195, ZNF207, ZNF215, ZNF229, ZNF233, ZNF263, ZNF316, ZNF341, ZNF37A, ZNF396, ZNF407, ZNF443, ZNF462, ZNF470, ZNF493, ZNF496, ZNF528, ZNF536, ZNF558, ZNF565, ZNF574, ZNF581, ZNF629, ZNF641, ZNF664, ZNF689, ZNF737, ZNF75A, ZNF799, ZNF843, ZNF865, ZNF883, ZNG1A, ZNG1E, ZNRF4, ZRANB3, ZRSR2, ZSWIM4, ZXDB

Column: BLOODA_ADV-2026-019848-mmc3.xlsx-WES-HGNC_ID
Genes (1267): A2ML1, AADACL3, AAK1, AAR2, AASS, AATF, ABCA2, ABCA9, ABCB9, ABCC4, ABCC8, ACACA, ACACB, ACER2, ACP3, ACR, ACSM3, ACTR1A, ADAM20, ADAM33, ADAMTS10, ADAMTS13, ADAMTS20, ADAMTS3, ADAMTS4, ADAMTSL2, ADAP1, ADAT1, ADAT3, ADCY8, ADD1, ADGRF1, ADGRL1, ADIPOQ, ADM5, ADPRHL1, AFAP1, AFG3L2, AGAP5, AGBL3, AGBL4, AGPAT2, AIG1, AIPL1, AJAP1, AKAP12, AKAP13, AKAP6, ALDH16A1, ALPK3, AMER3, AMOTL2, AMPD3, AMZ2, ANGPTL5, ANKFY1, ANKRD18B, ANKRD30A, ANKRD35, ANKRD42, ANKRD44, ANKS1A, ANKS3, ANKUB1, ANO4, ANO6, ANXA11, AOPEP, AQR, ARFGEF3, ARHGAP20, ARHGAP22, ARHGAP31, ARHGAP33, ARHGEF10L, ARHGEF2, ARHGEF25, ARHGEF26, ARHGEF7, ARID1A, ARID3A, ARIH2, ARL14EP, ARL6IP6, ARNT2, ARPIN, AS3MT, ASB2, ASCL5, ASIC2, ASMTL, ASPG, ASTN2, ASXL1, ATAD3B, ATAT1, ATM, ATOH8, ATP10B, ATP13A2, ATP2B2, ATP6V1B1, ATR, ATXN7L3, AVPR1B, AWAT2, AXIN1, AZIN2, B3GALNT2, BAIAP2, BAP1, BAZ2A, BCAP31, BCAS1, BCL11A, BCOR, BCORL1, BCR, BDH2, BEGAIN, BEX3, BICD1, BICD2, BICRA, BLMH, BLTP1, BLTP2, BLTP3B, BNIP5, BOLL, BPIFB4, BPNT1, BRD3, BRD4, BRI3, BRINP2, BRSK1, BRWD1, BTBD1, BTBD6, BTG1, C10orf53, C11orf98, C12orf76, C18orf54, C1QB, C1QTNF8, C1RL, C1orf174, C1orf56, C1orf94, C2orf76, C3, CA14, CA5A, CA6, CA9, CACNA1F, CACNA2D1, CACNB2, CADPS, CALN1, CAMK2D, CAMKK1, CAPZA1, CARD14, CARMIL1, CARMIL3, CARS2, CASP10, CASP14, CASS4, CAV1, CBARP, CBFB, CBL, CBLL2, CBS, CCDC175, CCDC180, CCDC32, CCDC38, CCDC50, CCDC88C, CCL22, CCNE2, CCNL1, CCT2, CD300LB, CDC42BPG, CDCA3, CDH11, CDH15, CDH23, CDH4, CDK5RAP2, CDKN1A, CDON, CEACAM20, CEACAM21, CEBPA, CEBPB, CELF4, CELSR1, CELSR2, CENPE, CENPF, CEP170B, CEP19, CEP72, CFAP100, CFAP210, CFTR, CHD3, CHD4, CHDH, CHGA, CHI3L2, CHIA, CHKA, CHLSN, CHN1, CHRFAM7A, CHRM3, CHRNA4, CHST15, CHURC1-FNTB, CIT, CKB, CKM, CKMT1A, CLDN5, CLEC14A, CLEC17A, CLGN, CLTCL1, CMIP, CNBD1, CNIH4, CNTN6, COA8, COL1A1, COL6A2, COMP, COQ6, COQ7, COX7A1, CPED1, CPLX1, CPNE4, CPNE5, CPNE9, CRACR2A, CRIP2, CRLS1, CRMP1, CSMD1, CSMD2, CSRNP2, CSRP1, CTBP1, CTBP2, CTSE, CUTC, CUX1, CYB5R2, CYGB, DAGLA, DAP3, DAPK1, DBH, DBP, DBT, DCAF4, DCDC1, DCHS2, DDI2, DDX50, DDX56, DECR2, DELE1, DENND2A, DENND4A, DGAT2, DGKD, DGKG, DGKZ, DHRS12, DHRS9, DHX34, DHX37, DIDO1, DIO3, DIXDC1, DLC1, DLEC1, DLG5, DLL1, DMRTB1, DNAAF1, DNAAF19, DNAH10, DNAH11, DNAH17, DNASE1L3, DNMT3A, DNPH1, DOK7, DPAGT1, DPEP1, DPF3, DPP10, DPY19L4, DRC5, DTX2, DUSP22, DUSP28, DUSP3, DUSP4, DYDC1, DYNC2H1, E2F1, ECH1, EED, EGFL6, EGFR, EHBP1, EHD1, EHD3, EIF2B3, ELAVL3, EMILIN2, ENGASE, ENSA, ENTPD7, ENTREP1, EPHA3, EPHA5, EPHA8, EPHB2, EPHB3, EPHB6, ERAP1, ERBB4, ERI3, ESPL1, ETNK1, ETV1, ETV6, ETV7, EVPL, EXD3, EXOC7, EXT2, EXTL1, EYA2, EYS, EZH2, FAIM2, FAM110C, FAM117A, FAM120A, FAM135A, FAM151A, FAM168B, FAM177A1, FAM220A, FAM227B, FAM47A, FAM9C, FANCA, FANCI, FARP1, FAT1, FAT3, FBN2, FBN3, FBRSL1, FBXL17, FBXL4, FBXO3, FBXO43, FBXW5, FCAR, FCGBP, FCRL3, FDPS, FGD3, FGD4, FGF12, FGGY, FHIP1A, FIGN, FLCN, FLNB, FLT1, FLT3, FMN2, FNBP4, FNDC1, FOXD4L5, FOXJ2, FOXK1, FOXO1, FREM2, FREY1, FRMPD4, FSIP2, FUNDC2, FUZ, FXYD6-FXYD2, FYCO1, G6PD, GABRA2, GABRB3, GABRG3, GADL1, GAGE13, GAK, GALNS, GALNT6, GARIN3, GATA1, GATA2, GATA3, GATA4, GATAD1, GCFC2, GCSAML, GDAP1L1, GFAP, GFER, GHR, GLB1, GLI1, GLI4, GNAO1, GNRH1, GOLGA6L2, GPATCH2, GPM6B, GPR88, GPRC5B, GPS2, GPT, GRAMD4, GREB1, GRIK4, GRIN2B, GRIN2C, GRIN3A, GRM3, GRM7, GRM8, GRXCR1, GSAP, GSTM4, GTF2B, GUCY1A2, H2AX, H2BC11, H2BW1, H3C1, HAGH, HAPLN4, HAUS3, HCFC1, HCN1, HCRT, HDAC4, HDHD2, HECW2, HEMK1, HEYL, HHIPL1, HIF3A, HINT2, HIRIP3, HMCN1, HMCN2, HMGCS2, HNRNPU, HNRNPUL1, HOXA1, HOXB2, HOXD9, HP, HRC, HRNR, HS3ST4, HSF1, HSPG2, HTATIP2, HTR4, HUNK, HUWE1, ICA1, IDH1, IDH2, IFNA7, IFNGR1, IFNK, IFT140, IFT43, IFT81, IGSF10, IL16, IL17RA, IL1RAP, IL27RA, IL31RA, IL36R, IL5RA, ILF3, ING5, INPP5K, INSR, INTS6, IP6K2, IRAG2, IRF2BP2, IRS1, IRX6, ITGAD, ITGB3BP, ITGB5, ITIH1, ITPRIP, JAG2, JAK1, JDP2, JRK, JUND, KANSL1, KATNIP, KBTBD11, KCNA6, KCNAB1, KCNC4, KCNG1, KCNH2, KCNJ6, KCNK10, KCNK13, KCNMA1, KCNT1, KCTD10, KCTD21, KDM2A, KDM4B, KHSRP, KIAA0825, KIAA1549, KIAA1549L, KIAA1671, KIF1A, KIF1C, KIF20A, KIF5B, KIR2DL1, KIR2DL3, KLHL17, KLHL21, KLHL30, KLK12, KLK14, KLK3, KLK4, KMT2D, KRTAP4-5, KY, L1CAM, LAMC3, LAMP2, LCE4A, LCMT2, LCN12, LCN15, LCT, LENG1, LENG8, LEPR, LGALS8, LGMN, LHFPL6, LILRB3, LIN28A, LMO1, LMO2, LNPEP, LNX1, LOXHD1, LPCAT1, LPCAT2, LRFN2, LRP1, LRP2, LRP5, LRRC14, LRRC66, LUZP4, LYPD6, LYSMD4, MACF1, MACROH2A2, MADD, MAEA, MAGI1, MAMLD1, MAN2B2, MAP1A, MAP2, MAP2K2, MAP3K10, MAP7, MAPK8IP2, MAPKAPK3, MAPT, MARCHF10, MAX, MBOAT7, MCRIP1, MEAK7, MED12, MED16, MED31, MEGF8, MELTF, METRN, METTL18, METTL2B, MGAT4B, MGAT4C, MICA, MICAL1, MICAL3, MICALL1, MICALL2, MICOS10-NBL1, MINAR1, MINDY2, MITF, MKNK2, MLXIPL, MLYCD, MMACHC, MMP11, MMP12, MMRN2, MOB3B, MOG, MORN1, MPP7, MPPED1, MPRIP, MRM1, MROH9, MRRF, MSH3, MSI2, MSL2, MTA2, MTCL1, MTCL2, MTMR10, MUC19, MUC21, MUC4, MXRA7, MXRA8, MYB, MYBPC2, MYCBPAP, MYCL, MYF6, MYH14, MYH2, MYH6, MYO1E, MYORG, NAP1L4, NAPSA, NBPF9, NCALD, NCAM1, NCAM2, NCKAP1L, NCKAP5L, NCOA2, NCOA4, NDNF, NDRG2, NDUFA7, NDUFA8, NDUFAF3, NEDD1, NEK11, NELL2, NET1, NEU4, NF1, NFAT5, NFATC1, NFATC2, NFE2, NFKB1, NKAIN4, NKTR, NKX2-5, NLGN4Y, NLRP4, NME4, NME6, NMRAL1, NOC2L, NOL4L, NOL6, NPBWR1, NPC1L1, NPR3, NPSR1, NPTN, NR2F2, NR3C2, NRAS, NRF1, NRG1, NRP1, NRXN1, NSD2, NUDT21, NUP210, NUP88, NXPE1, NYX, OBSCN, OGFRL1, OGT, OPCML, OR4A15, OR5B3, OR6N2, OR8H1, OSBPL10, OTOG, OVCA2, OVOL1, OXSR1, PABPC1, PABPN1, PAEP, PAFAH1B2, PALM, PAPSS2, PAX2, PBRM1, PCBD1, PCBP2, PCDH1, PCDH15, PCDHA7, PCDHA8, PCDHB1, PCDHB11, PCDHB16, PCDHGA2, PCNX2, PCNX3, PCSK1N, PCSK2, PCSK4, PDE1B, PDE4A, PDE4B, PDE4D, PDE6B, PDHB, PDK1, PDLIM4, PDZRN3, PEAK1, PELP1, PEMT, PERM1, PES1, PEX5L, PFKM, PGM1, PGP, PHF14, PHF20, PHF24, PHIP, PHLPP1, PHYH, PIK3AP1, PIK3IP1, PITX3, PIWIL3, PKD2, PKP2, PKP3, PKP4, PLAUR, PLBD2, PLCH1, PLEKHA6, PLEKHA8, PLET1, PLG, PLK3, PLK4, PLXNA4, PMPCA, PNKD, PNKP, POLE, POLI, POLRMT, POM121, POTEH, POU2AF1, PPDPF, PPFIA2, PPFIBP2, PPP1R12B, PPP1R15B, PPP1R3F, PPP1R7, PPP4R2, PPWD1, PQBP1, PRAMEF12, PRAMEF15, PREX2, PRICKLE2, PRKAG2, PRKCQ, PRMT2, PRPS1, PRRC1, PRRG4, PRSS12, PRSS53, PRSS57, PSG5, PSME4, PSMG1, PTBP3, PTGER3, PTGIR, PTGS1, PTHLH, PTPN11, PTPN3, PTPRJ, PTPRT, PTTG1IP, PWWP2A, PWWP2B, PXK, PXN, PYGB, PYGL, QSER1, R3HCC1L, R3HDM1, RAB14, RAB44, RAD51B, RADIL, RANBP17, RAPGEF3, RARA, RARRES1, RASA2, RASA3, RASGEF1A, RASGRF1, RASIP1, RASSF8, RB1, RBFOX1, RBM23, RBM48, RBP4, RCN1, RCOR1, RECQL5, RELN, RET, RFPL1, RFPL2, RFXAP, RGL3, RGMA, RGS12, RGS6, RGS9, RHBDF1, RILP, RIMOC1, RIMS1, RNF144A, RNF144B, RNF157, RNF166, RNF187, RNF212, RNF220, RNF222, RNF41, RNF5, RNGTT, RNLS, RNPEP, ROBO1, ROBO2, RP1L1, RPGRIP1, RPS24, RPS5, RPS6KA3, RPS9, RPUSD1, RREB1, RUFY2, RUNX1, RUNX1T1, RXRB, RXRG, RYR1, RYR2, SALL2, SALL3, SARS1, SASS6, SBF1, SBSN, SCN10A, SCN3A, SCNN1G, SCP2, SCRN1, SCRN2, SCRT2, SCUBE3, SDHAF1, SEMA4C, SEMA4D, SENP3, SEPTIN11, SEPTIN6, SEPTIN8, SERINC2, SERPINA12, SESN1, SETBP1, SETD4, SETD7, SF3B1, SFMBT1, SFMBT2, SH2B3, SH2D3A, SH3RF3, SH3TC2, SHANK3, SHISA9, SHLD3, SHOC1, SHPRH, SHROOM4, SIGLEC1, SIGLEC9, SIPA1L3, SLC10A2, SLC10A6, SLC12A5, SLC13A4, SLC16A5, SLC19A1, SLC1A3, SLC22A1, SLC22A14, SLC22A24, SLC25A18, SLC25A27, SLC26A7, SLC26A8, SLC2A12, SLC2A6, SLC30A10, SLC30A2, SLC32A1, SLC35F2, SLC35F3, SLC35H1, SLC36A4, SLC39A3, SLC41A1, SLC44A2, SLC45A3, SLC45A4, SLC4A11, SLC4A3, SLC5A11, SLC9A4, SLCO4A1, SMAD3, SMARCA2, SMC1B, SMCHD1, SMG6, SMIM10L1, SMPDL3A, SMUG1, SNAP47, SNURF, SORBS2, SORCS1, SORCS3, SOX11, SOX2, SOX4, SOX9, SP4, SP7, SPATA24, SPATS2L, SPEF2, SPHKAP, SPINT2, SPOP, SPSB1, SQSTM1, SRRM2, SRSF2, SSBP4, SSH3, SSTR3, ST3GAL5, ST6GALNAC3, ST8SIA2, STAB2, STAG1, STAG2, STAMBPL1, STK11, SUCLG1, SUCLG2, SUN1, SUSD4, SUZ12, SV2A, SVEP1, SYNJ2, SYNPO2, SYS1, TACC2, TAF12, TAF5L, TAF8, TAFA5, TAMM41, TANK, TAOK2, TAPBPL, TARDBP, TAS2R31, TAS2R60, TBC1D7, TBKBP1, TBX5, TCAF1, TCEA3, TCF20, TCF4, TCF7L1, TDRD7, TEAD2, TEKTIP1, TENT4B, TENT5A, TEP1, TESMIN, TET2, TEX11, TEX19, TFAP2A, TFAP2D, TFB1M, TGFB1I1, TGIF1, THEMIS2, THOC5, TIMM50, TIMM9, TJP1, TK1, TLE6, TLN2, TMEM109, TMEM128, TMEM134, TMEM140, TMEM182, TMEM201, TMEM231, TMEM238, TMEM259, TMEM87A, TMTC4, TNFAIP8, TNFRSF13B, TNFRSF6B, TNRC6B, TNS1, TOGARAM1, TOP3B, TOR1AIP2, TOX3, TP53, TP73, TPD52L3, TPM1, TPM4, TPR, TPSG1, TRA2B, TRABD2B, TRAK1, TRANK1, TRDMT1, TRIM10, TRIM14, TRIM2, TRIM23, TRIM24, TRIM32, TRIM37, TRIM59, TRIM61, TRIM67, TRIP11, TRPC7, TSEN2, TSHZ3, TSNARE1, TSPEAR, TSPOAP1, TTBK1, TTC7B, TTLL9, TTN, TTYH2, TUBAL3, TWF2, TXNIP, U2AF1, UBAC1, UBASH3A, UBE2D4, UBE3B, UBE3D, UBQLN4, UBR4, UGT1A10, UGT1A5, UGT1A7, UGT2B7, UGT8, UIMC1, UNC13A, UNC13B, UNKL, URB1, URB2, USF1, USP48, UXS1, VCP, VILL, VIT, VPS36, VSTM1, VWA1, VWA5B1, WASHC2A, WBP2NL, WDFY4, WDR20, WDR26, WDR33, WDR46, WDR72, WDR75, WDR87, WFIKKN1, WNK2, WNT3A, XKR3, XKR5, XRCC3, XYLT2, YBEY, YWHAH, YWHAZ, ZAN, ZBBX, ZBTB22, ZBTB25, ZBTB33, ZBTB7C, ZC3H11A, ZC3H12B, ZFAND2A, ZFAND3, ZFP2, ZFP28, ZFP57, ZFP90, ZIC2, ZKSCAN2, ZMAT4, ZMIZ1, ZNF134, ZNF155, ZNF195, ZNF207, ZNF215, ZNF229, ZNF233, ZNF263, ZNF316, ZNF341, ZNF37A, ZNF396, ZNF407, ZNF443, ZNF462, ZNF470, ZNF493, ZNF496, ZNF528, ZNF536, ZNF558, ZNF565, ZNF574, ZNF581, ZNF629, ZNF641, ZNF664, ZNF689, ZNF737, ZNF75A, ZNF799, ZNF843, ZNF865, ZNF883, ZNG1A, ZNG1E, ZNRF4, ZRANB3, ZRSR2, ZSWIM4, ZXDB
